Paper: PMC11408518
Gene lists read by software from the paper's tables and supplementary files (Rummagene). Names were converted to human gene symbols, whatever the organism studied; row order is not kept.

Column: 41598_2024_73146_MOESM5_ESM.xlsx-DEGs-GeneName
Genes (1594): ZNF175, CNOT1, SPARCL1, ZNF518A, PASK, XAF1, ZNF239, ATP1A2, MX2, C21orf58, ZNF81, TGFB2, RBM12B, ATP10D, ACTRT3, CMTM3, ZNF248, MFAP3, WNT16, SMAD3, CNNM1, KIF2A, NKTR, SLC30A2, MT-ND4, ZNF552, SRCAP, MEGF6, VAMP1, POLR1A, NBPF26, CALD1, SLC25A15, RELL1, XYLT2, TRAF5, MAP4K1, SYTL4, PHRF1, LIMD1, ISY1-RAB43, ZNF559, ACSBG1, ZFYVE27, ZNF839, DLL4, PLCL2, GPALPP1, CCDC73, GEM, PLEKHG3, UPK1A, TMEM131L, RAB11FIP3, INHA, SLC25A37, PROS1, NCOA5, HSPA5, H1-0, ZNF792, MRM1, ZNF623, NUDT13, ZNF574, UBOX5, USH2A, GALNT4, SPIDR, ZC3H4, ZNF827, WDR37, CTCF, ING4, RGPD5, PIGR, H2AC11, KCTD18, SMAD1, ARHGAP11B, CIITA, KIAA0319L, CCDC71, BAHCC1, STAG2, FERMT1, PAQR3, ZDHHC11, ZBTB39, HOXD9, STEAP4, LRRC14, ANXA2R, HARS2, GOLGA6L9, NBPF10, CEP57, PARP8, SLC23A1, TSTD2, C1orf216, SEMA4A, ZFX, SLC35B4, PPAN-P2RY11, CACNB2, DMXL2, ULBP3, ANKRD17, AMIGO2, BRCA1, MRNIP, ALS2CL, ZNF396, HIF1A, TLR4, ZNF547, MAP3K21, HTD2, AEBP1, ZNF276, PALS1, CYP26A1, C4A, DUS2, WFIKKN1, TRMT5, HIVEP1, RRP12, TNFAIP8, SLC45A4, KLHL17, GCNT1, GZF1, LYSMD4, ZNF425, TCEANC, KRI1, ZNF786, CFLAR, DDX21, HOXA6, ZSCAN20, AP3B2, PRPSAP1, PRMT5, PKNOX2, ZNF333, ZNF227, RFTN1, NALF2, CUL7, PARS2, VIM, NOVA2, PRKAB2, ANGEL1, TGM3, EPHA4, POLR1G, LGALS2, HMCN1, JRKL, EFEMP1, TRIM52, RNF207, SRCIN1, CD46, MFN1, IER2, PROSER3, C11orf96, ZNFX1, SKIDA1, FAM13A, WWP2, MT-ND3, HNRNPH1, MRI1, AGBL2, NEURL4, JUN, POLQ, DNAH17, POU2AF3, STC1, TRIM67, ALS2, SMC1A, TGM2, UMAD1, H2BC18, LONRF1, ANKRD52, GEMIN8, EPM2AIP1, ZNF33B, PWWP2A, EME2, RBAK, JAG1, NBPF15, PRAG1, KRABD2, ZNF543, NOL8, TRERF1, RIMBP3B, RUNDC1, PAN2, MLKL, SRGN, USO1, MGA, TECPR1, CIPC, NDOR1, HERC6, CYP26C1, CD276, ZNF775, MT-CYB, FRAT1, AP5B1, MYSM1, FGF8, CPNE7, GATD3, DIXDC1, USP20, ZNF501, KLF4, CLK1, OMA1, BLTP1, H2AC6, ACTL10, NPAS3, MOCS3, SPACA6, SAMD9, GMEB1, ITGA2, NUP62CL, SLC7A9, ST3GAL2, ZNF630, APBB3, COMMD3-BMI1, MTRR, USP32, ITGA7, NIBAN2, ARHGEF16, SLC35G1, ANKRD18B, DHRS1, PLEKHG4, ELMO1, DUSP5, ZFP69B, KHDC1L, HBEGF, ROS1, NOCT, NPFF, AARS2, ID2, CACHD1, RNF169, BTAF1, METAP1D, SLMAP, MBOAT1, PCDHGB7, CXCL8, OLAH, LDB1, MCM8, HNRNPH3, DDX60, ZFP1, RSAD2, H2BC17, HPDL, ATRN, SPDYE2, PHKA2, IRS1, LGALS7B, JARID2, FARSA, ADGRG6, GPRASP1, ZNF783, RCAN2, ZNF564, PUS3, RANBP2, ZSCAN31, ZNF628, SEC14L4, ZFP62, LAP3, CHD7, TIGD2, ZNF3, TET1, MLYCD, MAPK8IP3, GOLGB1, GLP2R, ZNF514, ELFN2, ARRB1, PEAR1, LCTL, FFAR4, PNN, TBKBP1, TARDBP, ZNF554, PILRB, SRMS, RALGAPA2, ZNF365, ELAC2, MYOZ1, ZNF345, PRCP, TENM3, ZNF70, PFAS, EGR1, MCIDAS, ZSCAN29, SNAI1, HCAR2, ARMCX5, OPHN1, CPLANE1, NT5C1B, LRRC41, GPATCH8, CDC42BPB, SLC37A2, FN1, ASAH2, TLCD4-RWDD3, OGT, NDST2, CDC25B, TFPI, WNK2, BANP, TP53TG5, TRPM1, ZNF283, MDC1, RASL10B, LHX1, ZNF398, SUGP2, CAPRIN2, CCDC9, CLTC, FAM219A, TANC1, ZNF214, SPG7, ZNF8, PRDM15, SBNO2, ZNF234, SH3BP5, SH3BP5L, FHL2, TFAP4, PPARG, PHF24, ZNF597, FHIP2A, BCOR, SLC30A1, ZNF22, COL4A4, CLDN23, FAM156B, SKAP2, RFX7, SLC16A14, CXCR6, SPDYE2B, LHX6, GNA14, SSH1, FUS, PCDHB14, ADAT2, TENT5A, AKR1B1, LY75-CD302, ADAM11, TRIO, RPUSD2, H2BC12, NKPD1, HCAR3, LRRC8B, TTYH1, TRIM14, DOCK9, MYO6, PLXNB1, CALCOCO1, CELF1, ZNF296, ZBED8, APOL6, C1R, ARRDC3, TAF1C, NBPF9, RARA, ZNF468, RPUSD4, POU3F1, GGA1, CCND1, SOCS3, C10orf95, MARCOL, TEX54, RBM14-RBM4, LDLRAD2, ELOVL6, ZNF311, PLA2G6, ATAD2B, ZNF436, ANKMY2, ZNF860, USPL1, CPT2, ZBTB5, ZKSCAN4, ERBIN, TYW2, CHDH, MYBBP1A, ZBTB35, BTBD8, GIN1, ZNF555, TMEM79, IGSF23, ZNF525, ZNF416, RNF40, GATA6, HMGXB3, ELK3, CCNI2, CDKL1, SLC7A6OS, ARID1B, IGF1R, PDE7B, ZNF213, SH3PXD2A, CRYBB2, CGB5, ZNF562, ANKRD18A, ZNF641, ERI2, CTTNBP2, IRAK3, HNRNPR, HLA-G, CCDC39, B4GALT1, MTF1, LIG3, PAK6, ZC3H6, GAPDHS, CNKSR3, ZEB1, XRN2, GCN1, KAT2A, RGPD4, ZNF586, TFRC, TNFSF10, PRDM8, SRRM1, NT5C2, TGFBR2, NOS3, SLC6A15, ZMAT1, ZNF717, PGAM4, ZNF589, GIGYF1, GRIPAP1, FRAS1, LIMS4, NSD1, EID2B, SEC23B, TTLL11, DDX28, SHANK3, CRAMP1, ZNF200, ENTPD7, ENC1, WDCP, MAN2A1, BICRAL, STRADA, LTB4R2, SPARC, IGSF10, PTK2B, ADAMTS15, ZNF594, VPS50, DNAJB1, TPST2, ACVR2B, BEST4, COL7A1, POSTN, RIMBP3C, FCSK, GBP3, RFPL1, RASAL2, POLE, ICE2, ZNF319, KRABD3, PTPRS, UTP14C, EOLA1, TMEM198, KNOP1, NOB1, ELFN1, ZNF224, NT5E, FGB, ITGB3, H1-4, PI15, WDR3, TRIM66, MILR1, FKTN, IL13, SH3RF1, C3orf80, RBM43, CASP8, LNPEP, ASPNAT, CEP135, PRL, MAN1C1, ZNF441, ESYT3, USP19, PDPR, PGAM2, SLX4, TMEM74B, ABCB1, JAG2, NDC1, GOLGA1, ARMCX3, ITFG2, GGA3, KITLG, SKP2, SHROOM3, ZNF680, ZRANB2, BMP2K, REV1, ANKS1A, SH3TC2, ATR, ZNF281, SIM2, ZNF658, ZKSCAN3, NECAP2, PEX11B, MMP1, SLC22A5, SGK3, PLPP6, C1S, MEF2A, SLC2A3, C1orf174, CDK12, BSN, TOGARAM1, HOXC8, MNT, ZNF202, OASL, HECTD4, CCDC121, OGFOD1, DUSP6, EGR3, GPR158, CDKL5, PTPRB, PIK3C2B, MFAP1, IRF9, PPM1F, ZNF785, MATCAP1, ZNF500, ZNF512, SERPINB4, FZD4, TLR3, C20orf96, EIF5, RBM48, SOCS1, ANKRD34A, LRIG3, NPY4R, TEP1, YY2, TMPRSS5, H2BC26, RAVER1, CDKN2B, PEX2, MMP2, EIF3A, PRRC2B, NFYA, RGL2, CACNA1C, USP51, NUBPL, ZNF331, ZGPAT, HOXD13, POLR3E, SMARCC2, RBSN, RIN1, DACT3, PTGER4, ANO8, PTPRZ1, COL4A3, EHBP1L1, ZNF526, ZNF329, ZNF700, FPGT, ANKRD28, AKAP1, DUSP8, MBLAC2, IPO5, HGF, ZNF462, ALX4, JPH2, YOD1, ZNF57, NNAT, ZNF891, TRIM72, GNL3L, MLH3, DHODH, ARHGAP23, RHOBTB1, LIMCH1, RRS1, PCP2, ZNF541, ZNF443, NHLH1, SASS6, USP36, ANKZF1, MINDY2, PLEKHH1, FAM209B, CREG2, INHBE, DNAH2, NUTM2G, NMNAT2, IFIT1, CRIP1, LNPK, ZSWIM3, SGSM2, NRIP2, OGDHL, QSOX2, NCOA1, NBEAL2, FANCF, HPS4, MAT2A, SLC25A12, USP3, LRIG2, IFT70A, CXCL2, ZNF599, SPATA7, IER3, BTG2, RAD54L, CLSTN3, FAM193A, CARD6, ASH1L, ELL2, FRZB, KLF8, ERCC6, CEP68, FSD2, EHF, MCF2L2, L3MBTL1, NINL, IGFBP2, RIGI, LAMA5, DNAH6, SPATA31H1, PRMT6, PWWP3A, EGFR, H4C15, TOE1, ARHGAP42, ZNF229, IL36R, PYROXD1, ANG, CNST, LEAP2, C6orf120, ADARB2, ARID5B, ADNP, ZNF266, GLYR1, CSRNP1, LIPH, ANKFY1, LHFPL6, FOXO4, PBRM1, USP54, TIMM23B, DDX17, PEX6, KCNIP2, XPC, ZNF341, SOCS6, FANCA, NCCRP1, ZNF274, FBXO5, PRICKLE4, CDKN1C, PLPP3, LTV1, SMC2, LRRC66, ZNF140, PRPF3, TTPAL, RHOBTB2, FNDC3A, AZU1, COA7, H3C4, DYNLL2, PTPRJ, ARGLU1, NUDT12, CANT1, VPS13A, CAPN15, TRANK1, FAM13B, ATP2C2, PPIP5K2, NLGN2, ZNF343, KCNH4, TRAF1, CBLB, PPP1R12B, MGAT5, H4C14, CEP192, DYNC1LI2, RNF216, KLLN, DCAF5, ZBED5, ZNF180, DSE, HDAC10, ZNF519, BAIAP2L2, TARBP1, B4GALNT4, HOXA1, TASOR2, NHLRC1, TWNK, ZNF510, RHNO1, HBA2, SH3TC1, GNE, CYP27A1, STX1B, RBM14, STK10, KMT2D, MBOAT4, GPR150, CMTR1, SLC7A6, CUL9, SLC10A3, GPATCH4, PARG, ZNF28, ZNF263, INIP, ITGB1, MAST3, ZBTB37, EGFL8, TRNT1, CCDC3, B2M, STMN3, ETV4, CCDC14, RANBP3L, ZNF629, PLEKHA2, ZSCAN12, FTSJ3, MT-ND2, IRF2BP2, TRMT10B, ABTB2, URB2, ATP8B4, TFB2M, OAS1, PHLDB2, TERT, CASP14, ZFP41, TICRR, ZNF646, TBX15, OXR1, CFAP45, CASP8AP2, SP110, ERLIN1, ZNF92, KANK1, RIPOR2, MANSC1, TAMALIN, JUNB, PAQR6, WDR81, GPR83, AMPD2, GJD3, FERMT3, PITPNM2, ICAM4, CSNK1G1, FAM161B, ZNF304, TRIM73, TSN, KDM2A, CYP26B1, NBEA, EDC4, GLTPD2, PHLDA1, ZNF484, HASPIN, CEP170B, TTN, PPP2R2B, ARHGEF11, LRRD1, SPINK4, ZFP90, ROCK2, COL27A1, DOCK3, AFAP1L2, POLR2B, SAMD9L, MSANTD2, GTF2H2, RPRD1B, ZSCAN32, GPRC5B, EGR2, TBX21, INPP5F, DDX55, RTL6, ZSWIM1, KIAA0825, BEND3, CTTN, HPS6, SULT4A1, EZH1, STX16, ZNF112, SECISBP2, C1orf74, LSAMP, BUD13, ARFRP1, GCC1, BTN3A3, TRIM69, STRIP1, REC8, SLC22A23, EML4, HELZ2, PLCG1, C17orf113, NES, NOLC1, PRR14L, ADAM17, SLC52A1, BMI1, GADD45G, ZNF558, TSPYL4, PLAU, H3C6, LRRC4, ZNF37A, MAP3K1, TUBGCP6, NFKB1, UBLCP1, SLC16A6, TIGD7, PDE2A, RPIA, ZBTB12, TMEM97, SLC2A4, CELSR3, NR4A2, PDCD11, RBM5, RGPD8, TTC23L, EGR4, ZNF841, RIMBP3, ENGASE, AMER1, ZNF485, MASP2, NUAK1, CDK5R2, KICS2, DHX58, DOCK5, QNG1, VCX3A, HNRNPUL2, PPP1R27, ZBTB40, ACTA1, BCO2, ZNF624, SON, P3H2, ZNF766, ZFP64, NAIF1, ZNF780B, LRRC7, ZNF124, FHIT, H3C15, UTP25, MERTK, CDK10, TIMM10B, KIFC3, MARCHF1, TNFSF14, ERAP2, SAMD15, OPRD1, LAG3, IQGAP2, ZNF746, ETFBKMT, SEC31B, DHRS2, TGDS, ANXA8L1, VSTM5, PLA2G2A, TNFAIP3, FRMD3, MT-CO2, GALM, LTBP4, INO80D, CYP24A1, VWA5A, GAS1, CARD14, SIPA1L3, TCHP, TUFT1, NPIPB5, STAT6, IFIT2, OGA, NOP9, PTPRO, NICN1, GORAB, STPG3, ZNF316, RSKR, USP4, GPR39, STAT2, NR4A1, EBAG9, PGBD4, HECTD1, CACNG4, NFX1, PIK3IP1, CCDC15, HOXA5, ERMAP, TRAIP, SERTAD4, MSANTD4, LRRC37A, ZNF26, LCLAT1, KLHL20, ZDHHC23, ZNF875, GTPBP4, SEMA4C, ACACA, DDHD1, ZFR, RASD1, SSTR1, RECQL5, SLC9A3, DGCR8, SEMA4D, WDR5B, FOXL2NB, IRX3, ZNF426, ZNF784, JADE1, IFI27, BIRC6, HOXC11, KLHL27, FOXD2, PECAM1, CDH13, CTNND1, IFI44, MAP3K5, VIPR2, ZNF211, RGPD6, CRYBG3, EBLN2, KLHL9, IL27RA, RCL1, MAFA, PTPN21, FDXACB1, ENDOD1, ZBTB26, NEDD1, CBX7, ANXA9, SRSF7, DDX51, ZKSCAN8, MTR, ARHGEF19, PRSS35, NRARP, PGCKA1, IL18BP, STX17, LRP8, NRN1L, PADI1, CLDN10, POLR3B, TCHH, LRRC47, HOXA9, GABBR1, NR4A3, SYNE2, SNAPC4, BCL9L, RGPD3, ELMO3, VCX3B, LIMK2, IFIT3, KLHL31, PRDM12, OTX1, DENND4B, ZNF20, PRPS2, TUT1, TPCN1, LDHB, RBM3, ADCY7, PLAT, ANKS6, PIKFYVE, MYO10, RFESD, PLXNA1, GNAO1, MSH5, KCNQ1, TRAK1, LIPT2, ZSCAN26, CPSF4, RRM2, KRT6A, VGLL3, DLX1, GLB1L3, FAM171A1, METTL14, TXNIP, ABCC9, ZNF79, PLSCR1, CNOT2, CATSPERE, SLC9A8, TGFBRAP1, CARD10, HIVEP3, ZFC3H1, SERTAD1, NPPC, RUFY2, IL6R, ZFP3, TREX1, LBX1, XPO1, KSR1, ZNF606, LRGUK, MIA3, CLUH, MN1, NBPF11, ZNF221, ADORA1, RNF223, ZNF337, ZNF235, VHL, PARP9, ARHGEF25, SPEG, URB1, LRRN4CL, FBXL2, PNISR, BPTF, FAM156A, ZNF280C, ZNF146, WAS, TMEM151B, ZKSCAN5, MPRIP, CLIC3, ZFP37, VAMP7, DEPDC5, C4B, ZNF605, TNS1, CCR7, NPEPPS, SPRY1, ARHGEF4, HOXD4, PIK3AP1, ZNF134, ZG16B, TNS4, E2F8, ZNF548, NUP155, ARHGAP30, SH3GLB2, ZNF182, KIFC2, TNFAIP2, COL1A2, TAP2, PALD1, DNAJC14, SRGAP1, BMF, ZNF622, HSPA12A, FRRS1, OR2B6, CWF19L1, IKBKB, IL7, ARHGEF5, ABCA2, ZNF324B, H2BC21, KCNMB3, EIF4G1, E2F7, SPRED1, ZNF845, MT-ND1, HOXB4, NFXL1, NIP7, IL1B, SHPRH, TRIB1, ZNF354C, C2orf42, RHOT2, NFRKB, DCST1, RNF20, PHF20, DDX23, PTPN3, KBTBD7, FAM86B2, ADGRG3, SRSF10, ZC3H7B, PRDM13, CCL5, DPF2, ICE1, PARP14, STARD9, MLANA, FBXL8, HOXB3, AUNIP, OAS2, SLC29A2, MAFB, ANKRD37, MXRA8, ZNF616, FAM43A, STEAP3, GDPGP1, MYT1L, ZNF738, LSG1, CEBPB, KDM2B, PSME3, NDRG1, PUS10, HBA1, TNFRSF13C, SEMA5A, CCNK, TRIM21, CCR1, THBS1, ZNF778, ALDH1B1, BRWD1, CAMKK1, LPAR1, ATRNL1, SCAF8, COPS7B, DHX33, ZNF557, B4GALNT3, CRY1, ASB16, SNCB, TIGD1, RSPO3, SBSN, LZTR1, RNASEL, CEP72, RAD17, YLPM1, RCOR2, MICAL3, SART3, GPR156, NEK3, ZNF222, SPATA13, RAD52, SRRD, SH2D4A, EDRF1, TRIM65, CCDC87, TNFRSF11B, SMG1, SETD2, ZNF879, SETD5, HEATR1, SPATA25, ELP1, USHBP1, POLR1B, TMEM184C, IFI44L, AGAP9, PNMA1, CEP152, CXCL14, RNF213, S1PR3, ZNF550, FBF1, ECT2, THNSL1, SOCS2, FOXL1, TADA2A, UTP20, CS, ZNF75A, PLCB2, GPR157, SHPK, NFATC2IP, DMBX1, HYOU1, ZNF506, STYK1, ZFP69, SLC29A1, HARBI1, USP43, CES2, MCPH1, CTPS1, RDH13, OTUD6B, PPFIA4, ARHGAP29, DDX42, SLC7A8, GLI2, ARHGEF26, FLVCR1, ZNF300, ZNF776, IKZF3, ATP7B, BIRC3, GPAM, INTS3, NCR3LG1, LASP1, PHLDB1, DST, ZNF223, MYH11, PLXNC1, COQ8B, GADD45B, HDHD2, ESCO2, ZNF675, GARIN4, IL6ST, IRF2BPL, SALL4, SLC7A2, FARP2, YJEFN3, RNFT1, MB21D2, TIMELESS, IGF2BP1, ADAR, DHX15, PBX1, ZNF25, ZSCAN30, SLC12A4, SLC5A6, MUC1, MTMR4, OAS3, GEMIN4, GABRE, ZNF862, EML5, ZNF2, OSBPL7, ATXN1L, MAK16, CSNK1G3, LENG8, CHST8, MEIS1, SHB, FHOD1, H2AC13, LPIN3, H1-3, ZNF567, TRIM3, H4C16, TNFAIP6, BTBD9, POP1, STAMBPL1, IL10RB, TRPM7, ZNF225, TRAPPC11, DYNC2I1, ZNF16, ZBTB24, ZNF143, RGS16, OBSCN, PUS1, ZNF449, DAGLA, ARHGAP45, DCLRE1A, PYGM, SPATA45, JRK, STK36, TRPC1, CD14, LENG9, DIO2, B3GALT9, ADCY3, HK2, ZNF572, STK11IP, RAPGEF2, COX10, HSPA8, APOL3, ARHGEF17, C8orf88, TFCP2, HOXA11, WDR11, S100A8, RPS19, ARID1A, DDX46, NFE2L1, KIAA1755, PKP2, SMPD3, WDR43, RELA, ZNF551, ZNHIT6, UBTF, CSTF2T, FAM47E-STBD1, AP3M1, VPS33B, IQCC, RANBP6, NOC3L, SIRAL2, GPCPD1, AGRN, CYP27B1, KCTD6, TSSK6, CYP4V2, ZNF181, SURF6, XRCC2, KBTBD6, TUBGCP4, CFI, TRIL, SLC11A2, RNF4, BICD1, RGCC, H3C14, NLRP11, HUS1B, PFKM, STAG3, PLA2R1, GPR143, PCDH1, RRP1B, NR2F1, ZNF587B, ATG9B, ZNF707, PKP1, DUSP2, MAN2A2, ARC, SHISAL1, TAOK2, MGP, ZNF397, ZNF502

Column: 41598_2024_73146_MOESM5_ESM.xlsx-Intersection_gene-NCOA1
Genes (857): PLCG1, CUL7, TRAF5, ADARB2, SYNE2, HIVEP3, RNFT1, BPTF, PGAM2, STK36, CWF19L1, MAPK8IP3, MYH11, MSH5, POLR1B, MT-ND3, RGS16, SPATA7, NUDT12, HNRNPH1, SLC11A2, ZFR, AZU1, GADD45B, SLX4, PDE7B, SRCAP, RSPO3, SH3RF1, FZD4, MBOAT1, ZC3H4, BICD1, HIVEP1, SEMA4D, NCOA5, PDE2A, IER3, YY2, ANKZF1, IFIT2, CXCL2, RASAL2, SSH1, DAGLA, JPH2, ZNF2, LRIG2, ADORA1, SLC9A3, ELMO1, ZNF365, TFCP2, ZNF629, OLAH, TERT, TNFAIP3, DGCR8, VAMP7, FHL2, SEC23B, CYP26B1, DDX55, PLCB2, AMPD2, IL7, MMP2, NDST2, EGR1, LAG3, DST, ITGA7, TMPRSS5, EGR2, PTPRJ, SMC2, BTG2, CLDN23, ITGA2, MLH3, FOXD2, ABTB2, SLC22A23, UMAD1, EDC4, TWNK, LTV1, NPFF, TNFRSF11B, PYGM, LBX1, CACNA1C, S100A8, TCHP, HYOU1, SMG1, ANKS1A, NCR3LG1, RBM48, ARRB1, ELFN1, HBA1, TRAF1, VPS13A, ROS1, MAT2A, CGB5, PGAM4, AGBL2, DDX51, DHX58, NOC3L, CCNK, ZNF558, SPARCL1, KLHL9, ERCC6, TGFBR2, VGLL3, OMA1, BIRC3, CEP152, WDR5B, KITLG, RFTN1, RNF216, ERBIN, SEMA5A, TRANK1, NFX1, PHRF1, SPG7, MUC1, NFE2L1, MAN2A2, GNE, LIMK2, AEBP1, CUL9, LAMA5, TRPM1, TRIM67, TRIO, BRCA1, MT-CO2, SERPINB4, NLRP11, GIGYF1, GGA1, LCLAT1, SBNO2, ASAH2, KIFC2, TCHH, TNS1, IFI27, PLA2G6, MAFB, PEAR1, ARHGEF26, MYO6, RAD17, CARD6, KDM2B, CEP68, ZFP90, EPHA4, C2orf42, SON, COL4A3, GATA6, ECT2, AKAP1, ATAD2B, ARRDC3, RHOT2, CHD7, CNNM1, TOE1, ELOVL6, HSPA5, XPO1, IRF2BP2, TET1, TNFAIP6, CTTN, CELF1, NFYA, PUS1, MTF1, TNFRSF13C, ARHGEF5, ZNF341, FHIT, PLPP3, MCIDAS, KMT2D, MAST3, DEPDC5, RPS19, HGF, CD276, NBPF15, ATP7B, PAK6, PTPRB, BCOR, PROS1, NOB1, STAG2, NT5E, SLC12A4, PRRC2B, FRZB, FUS, POLR2B, CD46, E2F7, PKP2, TGM3, PTK2B, POLR1A, MARCHF1, CASP8, FARSA, ZFC3H1, LDHB, TMEM79, GAS1, RNF4, CPT2, OTUD6B, HLA-G, FANCF, ETV4, GPR143, USP36, CXCR6, HCAR2, PPM1F, RSAD2, MBOAT4, B2M, YLPM1, CDH13, PLXNA1, HMCN1, GTF2H2, ADCY7, APOL6, PARP8, PNN, SPARC, RAD52, SMAD3, LPIN3, SNAPC4, TXNIP, RGL2, PIK3AP1, MLYCD, IPO5, OAS3, COQ8B, TIMELESS, LRP8, SLC30A2, NOLC1, ZNF526, TNFSF10, NAIF1, GGA3, USP54, SAMD9, CCR1, PILRB, GATD3, TRIB1, KLHL31, SAMD9L, GPRC5B, ZNF143, INHA, TAOK2, BCO2, SOCS3, NBEAL2, EHBP1L1, GABBR1, IRF9, IKZF3, DHODH, DUSP5, ANKS6, PIK3C2B, CXCL8, CELSR3, SEC31B, RBM3, IL13, SPATA31H1, RBM14, PLXNB1, SH3PXD2A, B4GALT1, EGR3, AKR1B1, CTPS1, SPEG, NPAS3, ZNF599, TLR3, PTGER4, DDX17, PUS3, NES, USP4, PIGR, JUN, E2F8, KBTBD7, DNAJB1, TRPM7, RCOR2, SEMA4A, ARHGEF17, ERMAP, CDC42BPB, FHOD1, TUBGCP6, PPP2R2B, NT5C2, PAQR3, IL6R, MXRA8, NHLRC1, DSE, LTBP4, ARHGEF16, LRRC14, LGALS2, HEATR1, RPRD1B, DPF2, NOS3, LASP1, TRPC1, CMTR1, PRMT5, PARP9, TRAPPC11, NR4A1, SNAI1, GPATCH4, DHRS2, RANBP6, TLR4, SRSF7, TUT1, CDK5R2, JAG1, ADGRG6, CRIP1, UPK1A, TRAK1, TNFSF14, THBS1, NDRG1, HIF1A, NBEA, PTPRZ1, CCDC3, NFXL1, PRMT6, IQGAP2, ANKRD17, CES2, SSTR1, SPIDR, TRIL, MEGF6, MGA, SHANK3, ZNF425, DDHD1, CS, PARP14, SEMA4C, COL7A1, DNAH6, SKP2, OAS1, IFI44, PBRM1, TNFAIP2, TGDS, ZBTB24, DUSP2, CAPN15, MRI1, TBX21, HOXD13, MTR, VPS33B, TRIM3, SALL4, EIF4G1, C6orf120, SH3TC2, SLC25A15, DCST1, GNA14, NEURL4, CALD1, OAS2, SMC1A, SP110, IL6ST, SLMAP, HNRNPH3, MMP1, CTNND1, ADAM17, SLC29A1, ZNF227, SLC37A2, TSN, CNOT2, HOXA11, NPEPPS, VIM, PLPP6, ANKRD52, HOXA9, ZSWIM1, ZNF827, PEX2, VPS50, PPP1R12B, JRKL, ABCC9, VWA5A, CLUH, PDCD11, SECISBP2, TFPI, MYSM1, SOCS2, MAP3K1, NR4A3, LRRC7, OSBPL7, ARHGEF4, POU3F1, ZNF606, BMI1, LAP3, FN1, ZNF200, AMER1, CSTF2T, MAP4K1, SMAD1, MT-ND4, DNAH2, APOL3, FGF8, ZFX, MCPH1, PSME3, EOLA1, ZNF274, GCNT1, GORAB, FAM13A, ACVR2B, MASP2, CRY1, ABCB1, JAG2, COL27A1, IL36R, KDM2A, ADAR, ICE2, ACSBG1, PHLDA1, MX2, USP3, RIGI, PTPRO, FANCA, SH3GLB2, INTS3, GALM, BUD13, AP3M1, ICAM4, GEM, PIKFYVE, CASP14, C1S, LPAR1, ANXA9, ZNF622, ADNP, FBXL2, MT-ND1, TRAIP, SRGN, SETD2, HDAC10, SLC2A4, HSPA8, TGM2, SLC5A6, ACTA1, ANG, ARID1B, USP19, COL1A2, CDKL5, CYP27B1, CCDC14, METTL14, TRIM21, ZNF780B, C4B, C4A, ZNF3, BRWD1, MEF2A, EML4, ZNF300, PLA2G2A, EGFR, ZBTB12, TRIM69, RPIA, CNOT1, YOD1, XPC, SMARCC2, STEAP3, ZNF281, PRDM12, CEP72, TRIM65, CFAP45, ZG16B, HPS6, SLC25A37, CYP26A1, JUNB, IL1B, BSN, TICRR, NPPC, HPS4, ATRN, CCR7, GCN1, ZMAT1, FARP2, RAPGEF2, SYTL4, ESCO2, SOCS6, RANBP2, OGA, STC1, TREX1, FERMT1, MGAT5, BMP2K, SIM2, PRL, STAT6, HARS2, RNF40, AP3B2, VAMP1, RAVER1, ZFP64, RFX7, MYT1L, TFRC, FERMT3, ARID1A, PHKA2, GPR39, GLB1L3, RRS1, PKNOX2, CAMKK1, LNPK, FBF1, ZEB1, HBA2, EGR4, TGFB2, ACACA, C1R, ARHGAP45, OPHN1, CXCL14, MAN2A1, SLC35B4, RARA, NOL8, IKBKB, TNFAIP8, MT-CYB, WDR11, LTB4R2, GOLGB1, ARHGEF25, CARD10, MLKL, XRCC2, MILR1, KCNH4, NT5C1B, IRAK3, EBAG9, FGB, COX10, OBSCN, SRSF10, SOCS1, KLF4, GLI2, ADGRG3, PECAM1, BTBD9, SHPK, STAT2, CRYBB2, TADA2A, IRX3, HBEGF, CBLB, TRNT1, PLSCR1, EIF5, TGFBRAP1, SNCB, TAF1C, NDOR1, HNRNPR, ID2, PADI1, ERLIN1, MRM1, PRPSAP1, MYO10, RNASEL, AGRN, PLAT, SASS6, SLC52A1, CACNB2, DDX21, FAM193A, ARID5B, DLL4, HOXA1, SLC29A2, HK2, ANKFY1, TRIM52, CANT1, TEP1, SLC7A8, PLEKHH1, MPRIP, RBM14-RBM4, KRT6A, NSD1, CEBPB, COL4A4, RRM2, SUGP2, DACT3, PTPN3, CDK10, CSRNP1, PBX1, ALS2, WNT16, POLR1G, SLC23A1, ITGB3, TARDBP, HERC6, LSG1, MLANA, PKP1, PRR14L, TPST2, MFN1, FBXO5, CARD14, LRGUK, CLTC, ZNF79, SLC30A1, DCLRE1A, CPLANE1, ENTPD7, EFEMP1, DCAF5, SGK3, TTN, XRN2, PFKM, CYP26C1, PARG, NR4A2, PRCP, ERAP2, PUS10, ZNF202, RNF213, MT-ND2, IGFBP2, PALS1, NEK3, NIBAN2, ATR, STEAP4, NECAP2, GPR83, POSTN, PLAU, SLC22A5, GNAO1, VIPR2, DHX15, MFAP1, OASL, RNF20, ARHGAP29, KAT2A, CFI, LRRC41, SLC9A8, CCND1, EZH1, SKAP2, TRIM72, DHX33, PRPF3, POLE, SLC25A12, DDX60, STX16, FLVCR1, TAP2, DUSP6, SLC7A2, PLA2R1, CDKN2B, GNL3L, STAMBPL1, ROCK2, GLP2R, NMNAT2, URB2, OGT, RELA, ARFRP1, TARBP1, ELFN2, CFLAR, MTRR, SULT4A1, PEX6, SPRY1, WAS, USH2A, CCDC39, ZNF717, CYP24A1, LIMD1, NUBPL, NNAT, KIAA0319L, CALCOCO1, CYP27A1, NFKB1, MICAL3, GPAM, TNS4, PPARG, FRAS1, SLC45A4, CEP135, PTPRS, USP20, ZNF331, LIG3, CD14, MAP3K5, ASH1L, FFAR4, CDKN1C, MGP, URB1, ULBP3, LRIG3, IL18BP, ADAMTS15, STK10, KCNQ1, PHLDB1, SMPD3, NR2F1, CTCF, CASP8AP2, DMBX1, FAM209B, DDX42, OPRD1, IGF1R, PCDH1, MIA3, IGF2BP1, TENM3, ZNF512, ITGB1, KSR1, IFIT1, NOCT, HOXA5, IL10RB, DIO2, IFI44L, EHF, RTL6, LNPEP, IL27RA, WWP2, CDC25B, POP1, ZNFX1, FOXL1, CCL5, GADD45G, HECTD1, IFIT3, TRIM14, IRS1, MERTK, CIITA, FOXO4, VHL

Column: 41598_2024_73146_MOESM5_ESM.xlsx-log2FoldChange-GeneName
Genes (10): BRCA1, HIF1A, CCND1, CXCL8, TLR4, EGFR, FN1, NFKB1, IL1B, JUN
